Paper: PMC6157899 (part 3 of 3)
Gene lists read by software from the paper's tables and supplementary files (Rummagene). Names were converted to human gene symbols, whatever the organism studied; row order is not kept.

Column: pgen.1007642.s018.xlsx-Custom_GSEA_Gene_Sets-Unnamed_138
Caption: enrichment patterns in the PAX5 B cell developmental gene sets (Fig 7A and 7B, **S2 Table**)  Custom gene sets.(XLSX)  Click here for additional data file
Genes (5): CTNND2, GMPR, TCF7, NRIP1, SLAMF1

Column: pgen.1007642.s018.xlsx-Custom_GSEA_Gene_Sets-Unnamed_139
Caption: enrichment patterns in the PAX5 B cell developmental gene sets (Fig 7A and 7B, **S2 Table**)  Custom gene sets.(XLSX)  Click here for additional data file
Genes (6): CALHM2, BLTP1, STAMBPL1, GTSE1, SLC49A4, CSRNP1

Column: pgen.1007642.s018.xlsx-Custom_GSEA_Gene_Sets-Unnamed_140
Caption: enrichment patterns in the PAX5 B cell developmental gene sets (Fig 7A and 7B, **S2 Table**)  Custom gene sets.(XLSX)  Click here for additional data file
Genes (6): N4BP2L1, SLFN5, SFMBT1, ATP2B4, NEDD4, TEX2

Column: pgen.1007642.s018.xlsx-Custom_GSEA_Gene_Sets-Unnamed_141
Caption: enrichment patterns in the PAX5 B cell developmental gene sets (Fig 7A and 7B, **S2 Table**)  Custom gene sets.(XLSX)  Click here for additional data file
Genes (6): MYBL2, TMEM121B, STAT4, DAAM1, SERPINI1, HEXB

Column: pgen.1007642.s018.xlsx-Custom_GSEA_Gene_Sets-Unnamed_142
Caption: enrichment patterns in the PAX5 B cell developmental gene sets (Fig 7A and 7B, **S2 Table**)  Custom gene sets.(XLSX)  Click here for additional data file
Genes (6): PTPRJ, BCL2, PLBD1, ANTXR2, PRSS16, FRMD6

Column: pgen.1007642.s018.xlsx-Custom_GSEA_Gene_Sets-Unnamed_143
Caption: enrichment patterns in the PAX5 B cell developmental gene sets (Fig 7A and 7B, **S2 Table**)  Custom gene sets.(XLSX)  Click here for additional data file
Genes (6): RACGAP1, CDH1, CBX7, ST8SIA6, TNFRSF1A, NXPE3

Column: pgen.1007642.s018.xlsx-Custom_GSEA_Gene_Sets-Unnamed_144
Caption: enrichment patterns in the PAX5 B cell developmental gene sets (Fig 7A and 7B, **S2 Table**)  Custom gene sets.(XLSX)  Click here for additional data file
Genes (6): PLCG1, SKI, ADAP1, PDCD1LG2, MAML2, NIBAN2

Column: pgen.1007642.s018.xlsx-Custom_GSEA_Gene_Sets-Unnamed_145
Caption: enrichment patterns in the PAX5 B cell developmental gene sets (Fig 7A and 7B, **S2 Table**)  Custom gene sets.(XLSX)  Click here for additional data file
Genes (6): EIF4E3, SPC24, S1PR3, RB1, FUT7, POU6F1

Column: pgen.1007642.s018.xlsx-Custom_GSEA_Gene_Sets-Unnamed_146
Caption: enrichment patterns in the PAX5 B cell developmental gene sets (Fig 7A and 7B, **S2 Table**)  Custom gene sets.(XLSX)  Click here for additional data file
Genes (6): ITPR1, CDC42SE2, FGR, BICDL1, GIMAP7, CDK6

Column: pgen.1007642.s018.xlsx-Custom_GSEA_Gene_Sets-Unnamed_147
Caption: enrichment patterns in the PAX5 B cell developmental gene sets (Fig 7A and 7B, **S2 Table**)  Custom gene sets.(XLSX)  Click here for additional data file
Genes (6): RELB, TICRR, KMT2C, NOTCH2, CD28, GLIPR2

Column: pgen.1007642.s018.xlsx-Custom_GSEA_Gene_Sets-Unnamed_148
Caption: enrichment patterns in the PAX5 B cell developmental gene sets (Fig 7A and 7B, **S2 Table**)  Custom gene sets.(XLSX)  Click here for additional data file
Genes (6): NCAPG2, TGFBR2, IL6R, DUSP5, CAMK2A, CD300LF

Column: pgen.1007642.s018.xlsx-Custom_GSEA_Gene_Sets-Unnamed_149
Caption: enrichment patterns in the PAX5 B cell developmental gene sets (Fig 7A and 7B, **S2 Table**)  Custom gene sets.(XLSX)  Click here for additional data file
Genes (6): DCAF12, POU2F2, MTCL2, GPRIN3, PRDM1, CYBB

Column: pgen.1007642.s018.xlsx-Custom_GSEA_Gene_Sets-Unnamed_150
Caption: enrichment patterns in the PAX5 B cell developmental gene sets (Fig 7A and 7B, **S2 Table**)  Custom gene sets.(XLSX)  Click here for additional data file
Genes (5): AGPAT2, CEP162, ITGA4, BRWD1, BIRC5

Column: pgen.1007642.s018.xlsx-Custom_GSEA_Gene_Sets-Unnamed_151
Caption: enrichment patterns in the PAX5 B cell developmental gene sets (Fig 7A and 7B, **S2 Table**)  Custom gene sets.(XLSX)  Click here for additional data file
Genes (6): DPYSL2, SH2D5, IRGC, DTX3L, SPNS2, DYRK2

Column: pgen.1007642.s018.xlsx-Custom_GSEA_Gene_Sets-Unnamed_152
Caption: enrichment patterns in the PAX5 B cell developmental gene sets (Fig 7A and 7B, **S2 Table**)  Custom gene sets.(XLSX)  Click here for additional data file
Genes (6): TRIB2, ETS2, TSPAN13, RHOBTB1, ANLN, FLT3

Column: pgen.1007642.s018.xlsx-Custom_GSEA_Gene_Sets-Unnamed_153
Caption: enrichment patterns in the PAX5 B cell developmental gene sets (Fig 7A and 7B, **S2 Table**)  Custom gene sets.(XLSX)  Click here for additional data file
Genes (6): ANGPTL4, ARRDC3, DOCK10, SPNS2, NFAM1, ETHE1

Column: pgen.1007642.s018.xlsx-Custom_GSEA_Gene_Sets-Unnamed_154
Caption: enrichment patterns in the PAX5 B cell developmental gene sets (Fig 7A and 7B, **S2 Table**)  Custom gene sets.(XLSX)  Click here for additional data file
Genes (6): KIT, PTPRE, NOL4L, NXPE4, FYCO1, ABCA1

Column: pgen.1007642.s018.xlsx-Custom_GSEA_Gene_Sets-Unnamed_155
Caption: enrichment patterns in the PAX5 B cell developmental gene sets (Fig 7A and 7B, **S2 Table**)  Custom gene sets.(XLSX)  Click here for additional data file
Genes (6): EEF1AKMT1, SH2D5, VPS13D, CD274, LRP1, SMAGP

Column: pgen.1007642.s018.xlsx-Custom_GSEA_Gene_Sets-Unnamed_156
Caption: enrichment patterns in the PAX5 B cell developmental gene sets (Fig 7A and 7B, **S2 Table**)  Custom gene sets.(XLSX)  Click here for additional data file
Genes (5): NFKB2, CHST15, SPECC1, TEF, PTOV1

Column: pgen.1007642.s018.xlsx-Custom_GSEA_Gene_Sets-Unnamed_157
Caption: enrichment patterns in the PAX5 B cell developmental gene sets (Fig 7A and 7B, **S2 Table**)  Custom gene sets.(XLSX)  Click here for additional data file
Genes (6): KLHL24, MICALL2, NCAPH, HSD17B11, DTX4, TLR1

Column: pgen.1007642.s018.xlsx-Custom_GSEA_Gene_Sets-Unnamed_158
Caption: enrichment patterns in the PAX5 B cell developmental gene sets (Fig 7A and 7B, **S2 Table**)  Custom gene sets.(XLSX)  Click here for additional data file
Genes (6): SYNE1, COMMD8, SARAF, RNF150, FADS1, ATP6V0A1

Column: pgen.1007642.s018.xlsx-Custom_GSEA_Gene_Sets-Unnamed_159
Caption: enrichment patterns in the PAX5 B cell developmental gene sets (Fig 7A and 7B, **S2 Table**)  Custom gene sets.(XLSX)  Click here for additional data file
Genes (6): NKD2, TOX, SCIN, MIER3, HS3ST1, ATOSA

Column: pgen.1007642.s018.xlsx-Custom_GSEA_Gene_Sets-Unnamed_160
Caption: enrichment patterns in the PAX5 B cell developmental gene sets (Fig 7A and 7B, **S2 Table**)  Custom gene sets.(XLSX)  Click here for additional data file
Genes (6): CSF1R, BRAF, HRH2, TNK1, SIDT1, PDCD1

Column: pgen.1007642.s018.xlsx-Custom_GSEA_Gene_Sets-Unnamed_161
Caption: enrichment patterns in the PAX5 B cell developmental gene sets (Fig 7A and 7B, **S2 Table**)  Custom gene sets.(XLSX)  Click here for additional data file
Genes (6): SLC16A10, BIRC3, DNA2, WAPL, ADGRL2, ZFP62

Column: pgen.1007642.s018.xlsx-Custom_GSEA_Gene_Sets-Unnamed_162
Caption: enrichment patterns in the PAX5 B cell developmental gene sets (Fig 7A and 7B, **S2 Table**)  Custom gene sets.(XLSX)  Click here for additional data file
Genes (6): MCTP2, APOLD1, LTA, ATP10A, CREBBP, IRGM

Column: pgen.1007642.s018.xlsx-Custom_GSEA_Gene_Sets-Unnamed_163
Caption: enrichment patterns in the PAX5 B cell developmental gene sets (Fig 7A and 7B, **S2 Table**)  Custom gene sets.(XLSX)  Click here for additional data file
Genes (5): MUC13, KIF23, RAB30, GRAP2, ECPAS

Column: pgen.1007642.s018.xlsx-Custom_GSEA_Gene_Sets-Unnamed_165
Caption: enrichment patterns in the PAX5 B cell developmental gene sets (Fig 7A and 7B, **S2 Table**)  Custom gene sets.(XLSX)  Click here for additional data file
Genes (5): UCHL1, TEAD2, MED13L, EMB, IL2RG

Column: pgen.1007642.s018.xlsx-Custom_GSEA_Gene_Sets-Unnamed_166
Caption: enrichment patterns in the PAX5 B cell developmental gene sets (Fig 7A and 7B, **S2 Table**)  Custom gene sets.(XLSX)  Click here for additional data file
Genes (5): HNF1B, CHAF1A, PLD3, SV2A, GPR183

Column: pgen.1007642.s018.xlsx-Custom_GSEA_Gene_Sets-Unnamed_167
Caption: enrichment patterns in the PAX5 B cell developmental gene sets (Fig 7A and 7B, **S2 Table**)  Custom gene sets.(XLSX)  Click here for additional data file
Genes (5): TMEM119, IL6R, PYGM, TNRC6B, KIF4A

Column: pgen.1007642.s018.xlsx-Custom_GSEA_Gene_Sets-Unnamed_168
Caption: enrichment patterns in the PAX5 B cell developmental gene sets (Fig 7A and 7B, **S2 Table**)  Custom gene sets.(XLSX)  Click here for additional data file
Genes (5): SFT2D2, CSGALNACT1, TIPE2, GNG12, ADRB2

Column: pgen.1007642.s018.xlsx-Custom_GSEA_Gene_Sets-Unnamed_169
Caption: enrichment patterns in the PAX5 B cell developmental gene sets (Fig 7A and 7B, **S2 Table**)  Custom gene sets.(XLSX)  Click here for additional data file
Genes (5): MAML3, SP140, SMG1, CHN2, NEK2

Column: pgen.1007642.s018.xlsx-Custom_GSEA_Gene_Sets-Unnamed_170
Caption: enrichment patterns in the PAX5 B cell developmental gene sets (Fig 7A and 7B, **S2 Table**)  Custom gene sets.(XLSX)  Click here for additional data file
Genes (5): MN1, QSER1, ECT2, ABCC1, SLC28A2

Column: pgen.1007642.s018.xlsx-Custom_GSEA_Gene_Sets-Unnamed_171
Caption: enrichment patterns in the PAX5 B cell developmental gene sets (Fig 7A and 7B, **S2 Table**)  Custom gene sets.(XLSX)  Click here for additional data file
Genes (5): STAT1, ANXA5, FUT8, RGS12, DUSP4

Column: pgen.1007642.s018.xlsx-Custom_GSEA_Gene_Sets-Unnamed_172
Caption: enrichment patterns in the PAX5 B cell developmental gene sets (Fig 7A and 7B, **S2 Table**)  Custom gene sets.(XLSX)  Click here for additional data file
Genes (5): IL6ST, RPL37, TRIM36, NSD2, DNAJC6

Column: pgen.1007642.s018.xlsx-Custom_GSEA_Gene_Sets-Unnamed_173
Caption: enrichment patterns in the PAX5 B cell developmental gene sets (Fig 7A and 7B, **S2 Table**)  Custom gene sets.(XLSX)  Click here for additional data file
Genes (5): MDM4, MXD4, BPIFA2, LSP1, PIF1

Column: pgen.1007642.s018.xlsx-Custom_GSEA_Gene_Sets-Unnamed_174
Caption: enrichment patterns in the PAX5 B cell developmental gene sets (Fig 7A and 7B, **S2 Table**)  Custom gene sets.(XLSX)  Click here for additional data file
Genes (5): ARHGAP19, CECR2, FAAH, CORO2A, GFI1B

Column: pgen.1007642.s018.xlsx-Custom_GSEA_Gene_Sets-Unnamed_175
Caption: enrichment patterns in the PAX5 B cell developmental gene sets (Fig 7A and 7B, **S2 Table**)  Custom gene sets.(XLSX)  Click here for additional data file
Genes (5): TRIM6-TRIM34, TRPC6, NFKBIA, B4GALNT4, TNFSF10

Column: pgen.1007642.s018.xlsx-Custom_GSEA_Gene_Sets-Unnamed_176
Caption: enrichment patterns in the PAX5 B cell developmental gene sets (Fig 7A and 7B, **S2 Table**)  Custom gene sets.(XLSX)  Click here for additional data file
Genes (5): MGAT4B, LMBRD1, CD84, IL18RAP, RASGRF2

Column: pgen.1007642.s018.xlsx-Custom_GSEA_Gene_Sets-Unnamed_177
Caption: enrichment patterns in the PAX5 B cell developmental gene sets (Fig 7A and 7B, **S2 Table**)  Custom gene sets.(XLSX)  Click here for additional data file
Genes (5): ADD3, GPR146, CRIM1, ITGB7, GRB7

Column: pgen.1007642.s018.xlsx-Custom_GSEA_Gene_Sets-Unnamed_178
Caption: enrichment patterns in the PAX5 B cell developmental gene sets (Fig 7A and 7B, **S2 Table**)  Custom gene sets.(XLSX)  Click here for additional data file
Genes (5): PRKCA, CDKN1A, ROCK2, PNP, CD200

Column: pgen.1007642.s018.xlsx-Custom_GSEA_Gene_Sets-Unnamed_179
Caption: enrichment patterns in the PAX5 B cell developmental gene sets (Fig 7A and 7B, **S2 Table**)  Custom gene sets.(XLSX)  Click here for additional data file
Genes (5): RPS7, PDIA5, ARPP21, KIF20A, NUAK2

Column: pgen.1007642.s018.xlsx-Custom_GSEA_Gene_Sets-Unnamed_180
Caption: enrichment patterns in the PAX5 B cell developmental gene sets (Fig 7A and 7B, **S2 Table**)  Custom gene sets.(XLSX)  Click here for additional data file
Genes (5): PARVB, RC3H2, SLC68A1, NOD1, SPRY1

Column: pgen.1007642.s018.xlsx-Custom_GSEA_Gene_Sets-Unnamed_181
Caption: enrichment patterns in the PAX5 B cell developmental gene sets (Fig 7A and 7B, **S2 Table**)  Custom gene sets.(XLSX)  Click here for additional data file
Genes (5): CDK18, PIK3R6, TBL1XR1, FRMD4B, STK17B

Column: pgen.1007642.s018.xlsx-Custom_GSEA_Gene_Sets-Unnamed_182
Caption: enrichment patterns in the PAX5 B cell developmental gene sets (Fig 7A and 7B, **S2 Table**)  Custom gene sets.(XLSX)  Click here for additional data file
Genes (5): CEP164, TNS3, FFAR1, PLK2, CDK6

Column: pgen.1007642.s018.xlsx-Custom_GSEA_Gene_Sets-Unnamed_183
Caption: enrichment patterns in the PAX5 B cell developmental gene sets (Fig 7A and 7B, **S2 Table**)  Custom gene sets.(XLSX)  Click here for additional data file
Genes (5): ELL3, CST3, CIP2A, MYL10, SETBP1

Column: pgen.1007642.s018.xlsx-Custom_GSEA_Gene_Sets-Unnamed_184
Caption: enrichment patterns in the PAX5 B cell developmental gene sets (Fig 7A and 7B, **S2 Table**)  Custom gene sets.(XLSX)  Click here for additional data file
Genes (5): IL4R, LPP, OSBPL3, PHF1, TFDP1

Column: pgen.1007642.s018.xlsx-Custom_GSEA_Gene_Sets-Unnamed_185
Caption: enrichment patterns in the PAX5 B cell developmental gene sets (Fig 7A and 7B, **S2 Table**)  Custom gene sets.(XLSX)  Click here for additional data file
Genes (5): SERPINB1, COX7A2L, TRIO, IER5, MYLK

Column: pgen.1007642.s018.xlsx-Custom_GSEA_Gene_Sets-Unnamed_186
Caption: enrichment patterns in the PAX5 B cell developmental gene sets (Fig 7A and 7B, **S2 Table**)  Custom gene sets.(XLSX)  Click here for additional data file
Genes (5): HNRNPLL, INSR, TENM4, NAAA, LMNB2

Column: pgen.1007642.s018.xlsx-Custom_GSEA_Gene_Sets-Unnamed_187
Caption: enrichment patterns in the PAX5 B cell developmental gene sets (Fig 7A and 7B, **S2 Table**)  Custom gene sets.(XLSX)  Click here for additional data file
Genes (5): TUG1, CERCAM, TBC1D16, ENPP1, PREP

Column: pgen.1007642.s018.xlsx-Custom_GSEA_Gene_Sets-Unnamed_188
Caption: enrichment patterns in the PAX5 B cell developmental gene sets (Fig 7A and 7B, **S2 Table**)  Custom gene sets.(XLSX)  Click here for additional data file
Genes (5): PPM1H, SLC60A1, FGD2, VAMP1, PIK3R6

Column: pgen.1007642.s018.xlsx-Custom_GSEA_Gene_Sets-Unnamed_189
Caption: enrichment patterns in the PAX5 B cell developmental gene sets (Fig 7A and 7B, **S2 Table**)  Custom gene sets.(XLSX)  Click here for additional data file
Genes (5): TMEM229B, ENTREP3, SLC15A4, SEMA4A, BCL2L1

Column: pgen.1007642.s018.xlsx-Custom_GSEA_Gene_Sets-Unnamed_190
Caption: enrichment patterns in the PAX5 B cell developmental gene sets (Fig 7A and 7B, **S2 Table**)  Custom gene sets.(XLSX)  Click here for additional data file
Genes (5): UNC13D, APOA4, DGLUCY, CKS1B, PACSIN1

Column: pgen.1007642.s018.xlsx-Custom_GSEA_Gene_Sets-Unnamed_191
Caption: enrichment patterns in the PAX5 B cell developmental gene sets (Fig 7A and 7B, **S2 Table**)  Custom gene sets.(XLSX)  Click here for additional data file
Genes (5): INSL6, BCL2, ATP6V0A1, TGM2, XRCC6

Column: pgen.1007642.s018.xlsx-Custom_GSEA_Gene_Sets-Unnamed_192
Caption: enrichment patterns in the PAX5 B cell developmental gene sets (Fig 7A and 7B, **S2 Table**)  Custom gene sets.(XLSX)  Click here for additional data file
Genes (5): TMCC1, SCPEP1, NFE2, MARCKS, BCL9L

Column: pgen.1007642.s018.xlsx-Custom_GSEA_Gene_Sets-Unnamed_193
Caption: enrichment patterns in the PAX5 B cell developmental gene sets (Fig 7A and 7B, **S2 Table**)  Custom gene sets.(XLSX)  Click here for additional data file
Genes (5): STING1, ST3GAL2, ZC3HAV1L, MYLK, THBD

Column: pgen.1007642.s018.xlsx-Custom_GSEA_Gene_Sets-Unnamed_194
Caption: enrichment patterns in the PAX5 B cell developmental gene sets (Fig 7A and 7B, **S2 Table**)  Custom gene sets.(XLSX)  Click here for additional data file
Genes (5): PLEKHM3, LMNA, PLXNA1, CASS4, ANKRD12

Column: pgen.1007642.s018.xlsx-Custom_GSEA_Gene_Sets-Unnamed_195
Caption: enrichment patterns in the PAX5 B cell developmental gene sets (Fig 7A and 7B, **S2 Table**)  Custom gene sets.(XLSX)  Click here for additional data file
Genes (5): TCF20, PDE5A, BHLHE40, P2RY10, LAX1

Column: pgen.1007642.s018.xlsx-Custom_GSEA_Gene_Sets-Unnamed_196
Caption: enrichment patterns in the PAX5 B cell developmental gene sets (Fig 7A and 7B, **S2 Table**)  Custom gene sets.(XLSX)  Click here for additional data file
Genes (5): CDCA8, AKAP9, SIK1, VPS26B, TNFRSF13C

Column: pgen.1007642.s018.xlsx-Custom_GSEA_Gene_Sets-Unnamed_197
Caption: enrichment patterns in the PAX5 B cell developmental gene sets (Fig 7A and 7B, **S2 Table**)  Custom gene sets.(XLSX)  Click here for additional data file
Genes (5): PDE7A, EGLN3, ZAP70, SLIT1, COQ8A

Column: pgen.1007642.s018.xlsx-Custom_GSEA_Gene_Sets-Unnamed_198
Caption: enrichment patterns in the PAX5 B cell developmental gene sets (Fig 7A and 7B, **S2 Table**)  Custom gene sets.(XLSX)  Click here for additional data file
Genes (5): IRF1, RRAD, CREB5, ELOVL7, SLC29A1

Column: pgen.1007642.s018.xlsx-Custom_GSEA_Gene_Sets-Unnamed_199
Caption: enrichment patterns in the PAX5 B cell developmental gene sets (Fig 7A and 7B, **S2 Table**)  Custom gene sets.(XLSX)  Click here for additional data file
Genes (5): CENPV, TEC, DIPK1B, IMPA2, PTPRS

Column: pgen.1007642.s018.xlsx-Custom_GSEA_Gene_Sets-Unnamed_200
Caption: enrichment patterns in the PAX5 B cell developmental gene sets (Fig 7A and 7B, **S2 Table**)  Custom gene sets.(XLSX)  Click here for additional data file
Genes (5): TMED6, GPR34, FCGR2B, HJURP, RAB27A

Column: pgen.1007642.s018.xlsx-Custom_GSEA_Gene_Sets-Unnamed_201
Caption: enrichment patterns in the PAX5 B cell developmental gene sets (Fig 7A and 7B, **S2 Table**)  Custom gene sets.(XLSX)  Click here for additional data file
Genes (5): PRTN3, IRS1, TRIM16, PARP8, HLA-E

Column: pgen.1007642.s018.xlsx-Custom_GSEA_Gene_Sets-Unnamed_202
Caption: enrichment patterns in the PAX5 B cell developmental gene sets (Fig 7A and 7B, **S2 Table**)  Custom gene sets.(XLSX)  Click here for additional data file
Genes (5): SRGN, NEURL1B, MAGI3, CCL22, KLK10

Column: pgen.1007642.s018.xlsx-Custom_GSEA_Gene_Sets-Unnamed_204
Caption: enrichment patterns in the PAX5 B cell developmental gene sets (Fig 7A and 7B, **S2 Table**)  Custom gene sets.(XLSX)  Click here for additional data file
Genes (5): POLE, CYRIA, PTTG1IP, C3, ADGRG3

Column: pgen.1007642.s018.xlsx-Custom_GSEA_Gene_Sets-Unnamed_205
Caption: enrichment patterns in the PAX5 B cell developmental gene sets (Fig 7A and 7B, **S2 Table**)  Custom gene sets.(XLSX)  Click here for additional data file
Genes (5): TMEM51, MED13, HIRIP3, RYR1, DOCK9

Column: pgen.1007642.s018.xlsx-Custom_GSEA_Gene_Sets-Unnamed_206
Caption: enrichment patterns in the PAX5 B cell developmental gene sets (Fig 7A and 7B, **S2 Table**)  Custom gene sets.(XLSX)  Click here for additional data file
Genes (5): KLHL14, ZYX, DTL, ELL3, PLXNC1

Column: pgen.1007642.s018.xlsx-Custom_GSEA_Gene_Sets-Unnamed_207
Caption: enrichment patterns in the PAX5 B cell developmental gene sets (Fig 7A and 7B, **S2 Table**)  Custom gene sets.(XLSX)  Click here for additional data file
Genes (5): GDF11, SSBP2, OCIAD2, SMC2, LEPROTL1

Column: pgen.1007642.s018.xlsx-Custom_GSEA_Gene_Sets-Unnamed_208
Caption: enrichment patterns in the PAX5 B cell developmental gene sets (Fig 7A and 7B, **S2 Table**)  Custom gene sets.(XLSX)  Click here for additional data file
Genes (5): MGAT5, ZBTB44, ERN1, TACC3, TMEM163

Column: pgen.1007642.s018.xlsx-Custom_GSEA_Gene_Sets-Unnamed_209
Caption: enrichment patterns in the PAX5 B cell developmental gene sets (Fig 7A and 7B, **S2 Table**)  Custom gene sets.(XLSX)  Click here for additional data file
Genes (5): NOTCH1, PDE4A, RNF122, AKT3, KNSTRN

Column: pgen.1007642.s018.xlsx-Custom_GSEA_Gene_Sets-Unnamed_210
Caption: enrichment patterns in the PAX5 B cell developmental gene sets (Fig 7A and 7B, **S2 Table**)  Custom gene sets.(XLSX)  Click here for additional data file
Genes (5): COL27A1, PELI1, GFRA1, SPINT2, GZMA

Column: pgen.1007642.s018.xlsx-Custom_GSEA_Gene_Sets-Unnamed_212
Caption: enrichment patterns in the PAX5 B cell developmental gene sets (Fig 7A and 7B, **S2 Table**)  Custom gene sets.(XLSX)  Click here for additional data file
Genes (5): TBX21, ELK3, EMP1, STAMBPL1, NOTCH1

Column: pgen.1007642.s018.xlsx-Custom_GSEA_Gene_Sets-Unnamed_213
Caption: enrichment patterns in the PAX5 B cell developmental gene sets (Fig 7A and 7B, **S2 Table**)  Custom gene sets.(XLSX)  Click here for additional data file
Genes (5): MARVELD2, N4BP2L1, TBKBP1, KIF2C, RINL

Column: pgen.1007642.s018.xlsx-Custom_GSEA_Gene_Sets-Unnamed_214
Caption: enrichment patterns in the PAX5 B cell developmental gene sets (Fig 7A and 7B, **S2 Table**)  Custom gene sets.(XLSX)  Click here for additional data file
Genes (5): SERPINI1, CCL3L3, STIL, EGR2, MTA3

Column: pgen.1007642.s018.xlsx-Custom_GSEA_Gene_Sets-Unnamed_215
Caption: enrichment patterns in the PAX5 B cell developmental gene sets (Fig 7A and 7B, **S2 Table**)  Custom gene sets.(XLSX)  Click here for additional data file
Genes (5): FMNL2, ITGB3, ANTXR2, PRKCH, ADAMTS17

Column: pgen.1007642.s018.xlsx-Custom_GSEA_Gene_Sets-Unnamed_216
Caption: enrichment patterns in the PAX5 B cell developmental gene sets (Fig 7A and 7B, **S2 Table**)  Custom gene sets.(XLSX)  Click here for additional data file
Genes (5): MYL12B, ARHGEF39, GLCCI1, NXPE3, ARFGEF3

Column: pgen.1007642.s018.xlsx-Custom_GSEA_Gene_Sets-Unnamed_217
Caption: enrichment patterns in the PAX5 B cell developmental gene sets (Fig 7A and 7B, **S2 Table**)  Custom gene sets.(XLSX)  Click here for additional data file
Genes (5): MALT1, PDCD1LG2, FBXW8, PCDHGA11, EMP3

Column: pgen.1007642.s018.xlsx-Custom_GSEA_Gene_Sets-Unnamed_218
Caption: enrichment patterns in the PAX5 B cell developmental gene sets (Fig 7A and 7B, **S2 Table**)  Custom gene sets.(XLSX)  Click here for additional data file
Genes (5): OSBPL5, DCK, RB1, IFIT3, MYOM3

Column: pgen.1007642.s018.xlsx-Custom_GSEA_Gene_Sets-Unnamed_219
Caption: enrichment patterns in the PAX5 B cell developmental gene sets (Fig 7A and 7B, **S2 Table**)  Custom gene sets.(XLSX)  Click here for additional data file
Genes (5): ITPR1, CHST11, RGL1, KYNU, NUCKS1

Column: pgen.1007642.s018.xlsx-Custom_GSEA_Gene_Sets-Unnamed_220
Caption: enrichment patterns in the PAX5 B cell developmental gene sets (Fig 7A and 7B, **S2 Table**)  Custom gene sets.(XLSX)  Click here for additional data file
Genes (5): ENAM, LCP1, RCOR2, SORL1, GLIPR2

Column: pgen.1007642.s018.xlsx-Custom_GSEA_Gene_Sets-Unnamed_221
Caption: enrichment patterns in the PAX5 B cell developmental gene sets (Fig 7A and 7B, **S2 Table**)  Custom gene sets.(XLSX)  Click here for additional data file
Genes (5): CA2, MCOLN2, SOCS3, CD7, IL6R

Column: pgen.1007642.s018.xlsx-Custom_GSEA_Gene_Sets-Unnamed_222
Caption: enrichment patterns in the PAX5 B cell developmental gene sets (Fig 7A and 7B, **S2 Table**)  Custom gene sets.(XLSX)  Click here for additional data file
Genes (5): GADD45G, FMNL3, BMAL1, DCAF12, TNFSF11

Column: pgen.1007642.s018.xlsx-Custom_GSEA_Gene_Sets-Unnamed_223
Caption: enrichment patterns in the PAX5 B cell developmental gene sets (Fig 7A and 7B, **S2 Table**)  Custom gene sets.(XLSX)  Click here for additional data file
Genes (5): SGSH, KIAA1549, CEP162, PAX5, SLA2

Column: pgen.1007642.s018.xlsx-Custom_GSEA_Gene_Sets-Unnamed_224
Caption: enrichment patterns in the PAX5 B cell developmental gene sets (Fig 7A and 7B, **S2 Table**)  Custom gene sets.(XLSX)  Click here for additional data file
Genes (5): KLHDC2, DYRK2, THY1, WHRN, ELK4

Column: pgen.1007642.s018.xlsx-Custom_GSEA_Gene_Sets-Unnamed_225
Caption: enrichment patterns in the PAX5 B cell developmental gene sets (Fig 7A and 7B, **S2 Table**)  Custom gene sets.(XLSX)  Click here for additional data file
Genes (5): ZDHHC8, LGALS9, TSPAN13, LGMN, TIPE2
